Source: Rummagene, which extracts columns of genes from supplementary tables. Genes are given as human symbols even where the study used another organism, and not in the table's order.

Genes (28): APC, ATM, BARD1, BMPR1A, BRIP1, CDH1, CDK4, CDKN2A, EPCAM, GREM1, MAX, MEN1, MLH1, MRE11, MSH2, MSH6, MUTYH, PALB2, PMS2, POLD1, PTEN, RAD51C, SDHAF2, SDHB, SMAD4, STK11, TMEM127, TP53
Column: 41598_2020_70449_MOESM1_ESM.docx-0-CancerNext
Caption: had been tested with CancerNext versions 1–4, and CancerNext-Expanded versions 1 and 2 (Table **S1**)  Supplementary information

Genes (28): APC, ATM, BAP1, BMPR1A, BRCA2, BRIP1, CDH1, CDK4, CHEK2, EPCAM, MAX, MLH1, MRE11, MSH2, MSH6, NBN, PALB2, PMS2, POLE, RAD50, RAD51C, RAD51D, SDHA, SDHAF2, SMAD4, SMARCA4, STK11, TMEM127
Column: 41598_2020_70449_MOESM1_ESM.docx-0-CancerNext_1
Caption: had been tested with CancerNext versions 1–4, and CancerNext-Expanded versions 1 and 2 (Table **S1**)  Supplementary information

Genes (30): APC, ATM, BARD1, BMPR1A, BRCA1, BRCA2, BRIP1, CDH1, CHEK2, EPCAM, FLCN, GREM1, MLH1, MRE11, MSH2, MUTYH, NBN, NF1, PALB2, PMS2, POLD1, PTEN, RAD50, RAD51C, RAD51D, RET, SDHA, SMAD4, STK11, TP53
Column: 41598_2020_70449_MOESM1_ESM.docx-0-CancerNext_2
Caption: had been tested with CancerNext versions 1–4, and CancerNext-Expanded versions 1 and 2 (Table **S1**)  Supplementary information

Genes (27): APC, BARD1, BMPR1A, BRCA1, BRCA2, BRIP1, CHEK2, EPCAM, FH, FLCN, MLH1, MRE11, MSH6, MUTYH, NBN, NF1, PALB2, PMS2, PTEN, RAD50, RAD51C, RAD51D, RET, SMAD4, SMARCA4, TP53, VHL
Column: 41598_2020_70449_MOESM1_ESM.docx-0-CancerNext_3
Caption: had been tested with CancerNext versions 1–4, and CancerNext-Expanded versions 1 and 2 (Table **S1**)  Supplementary information

Genes (28): ATM, BARD1, BRCA1, BRCA2, BRIP1, CDH1, CDKN2A, CHEK2, EPCAM, FH, MITF, MLH1, MSH2, MSH6, MUTYH, NBN, NF1, PALB2, PTEN, RAD50, RAD51C, RAD51D, SDHD, SMAD4, STK11, TP53, TSC2, VHL
Column: 41598_2020_70449_MOESM1_ESM.docx-0-CancerNext_Expanded
Caption: had been tested with CancerNext versions 1–4, and CancerNext-Expanded versions 1 and 2 (Table **S1**)  Supplementary information

Genes (29): APC, ATM, BARD1, BMPR1A, BRCA1, BRCA2, CDH1, CDK4, CDKN2A, CHEK2, EPCAM, MET, MITF, MRE11, MSH2, MSH6, MUTYH, NBN, NF1, PMS2, PTEN, RAD50, RAD51C, SDHC, SDHD, STK11, TP53, TSC1, TSC2
Column: 41598_2020_70449_MOESM1_ESM.docx-0-CancerNext_Expanded_1
Caption: had been tested with CancerNext versions 1–4, and CancerNext-Expanded versions 1 and 2 (Table **S1**)  Supplementary information

Genes (28): APC, ATM, BARD1, BMPR1A, BRCA1, BRIP1, CDH1, CDK4, CDKN2A, CHEK2, MET, MLH1, MRE11, MSH2, MSH6, MUTYH, NBN, PALB2, PMS2, POLE, PTEN, RAD50, SDHB, SDHC, SMAD4, STK11, TP53, TSC1
Column: 41598_2020_70449_MOESM1_ESM.docx-0-v1
Caption: had been tested with CancerNext versions 1–4, and CancerNext-Expanded versions 1 and 2 (Table **S1**)  Supplementary information

Genes (48): APC, ATM, BAP1, BARD1, BMPR1A, BRCA1, BRCA2, BRIP1, CDH1, CDK4, CDKN2A, CHEK2, EPCAM, FH, FLCN, GREM1, MAX, MEN1, MET, MITF, MLH1, MRE11, MSH2, MSH6, NBN, NF1, PALB2, PMS2, POLD1, POLE, PTEN, RAD50, RAD51C, RAD51D, RET, SDHA, SDHAF2, SDHB, SDHC, SDHD, SMAD4, SMARCA4, STK11, TMEM127, TP53, TSC1, TSC2, VHL
Column: 41598_2020_70449_MOESM1_ESM.docx-2-Mutation_category_gene_frequency
Caption: had been tested with CancerNext versions 1–4, and CancerNext-Expanded versions 1 and 2 (Table **S1**)  Supplementary information

Genes (29): APC, ATM, BAP1, BARD1, BMPR1A, BRCA1, BRCA2, BRIP1, CDKN2A, CHEK2, FH, FLCN, MET, MITF, MLH1, MRE11, MSH2, MSH6, MUTYH, NBN, NF1, PALB2, PMS2, PTEN, RAD51C, SDHA, SDHB, TP53, VHL
Column: 41598_2020_70449_MOESM1_ESM.docx-3-Gene_1; 41598_2020_70449_MOESM1_ESM.docx-8-Gene
Caption: had been tested with CancerNext versions 1–4, and CancerNext-Expanded versions 1 and 2 (Table **S1**)  Supplementary information

Genes (15): ATM, BARD1, BRCA1, BRCA2, BRIP1, CHEK2, MLH1, MRE11, MSH2, MSH6, MUTYH, NBN, PALB2, PMS2, RAD51C
Column: 41598_2020_70449_MOESM1_ESM.docx-6-Gene
Caption: had been tested with CancerNext versions 1–4, and CancerNext-Expanded versions 1 and 2 (Table **S1**)  Supplementary information

Genes (24): APC, ATM, BAP1, BRCA1, BRCA2, BRIP1, CHEK2, FH, FLCN, MET, MITF, MLH1, MRE11, MSH6, MUTYH, NBN, NF1, PALB2, PMS2, PTEN, RAD51C, SDHB, TP53, VHL
Column: 41598_2020_70449_MOESM1_ESM.docx-7-Mutation_category_gene_frequency
Caption: had been tested with CancerNext versions 1–4, and CancerNext-Expanded versions 1 and 2 (Table **S1**)  Supplementary information

Paper: PMC7419503
